Paper: PMC10363146 (part 6 of 27)
Source: Rummagene, which extracts columns of genes from supplementary tables. Genes are given as human symbols even where the study used another organism, and not in the table's order.

Column: 41598_2023_38681_MOESM1_ESM.pdf-351-RNASE6
Caption: statistically significant increase of Myc in normal compared to tumour tissue (Supplementary file, Fig. **S1**)  Supplementary Information
Genes (20): BRD1 CAPZB CBL CSF1R CTTN ECEL1 GJC2 HLA-F HPX HUNK IRF7 ISLR2 LRRC3 MBD6 NOS2 PCYOX1L PSMD7 PYCR1 SHISAL2A SMCO2

Column: 41598_2023_38681_MOESM1_ESM.pdf-352-Unnamed_0
Caption: statistically significant increase of Myc in normal compared to tumour tissue (Supplementary file, Fig. **S1**)  Supplementary Information
Genes (27): ADORA3 BMP1 C6 COXFA4L3 ETV4 FOXO3B GABRR3 GPR142 GPR176 HR HTR6 IL13RA1 ITM2C JPH2 KPNA7 MYO1A NKAIN1 NRIP3 PRAM1 PRSS21 PSMD11 RAB36 RBM15 RUNX3 SIRPG STAT6 TTC7A

Column: 41598_2023_38681_MOESM1_ESM.pdf-352-Unnamed_1
Caption: statistically significant increase of Myc in normal compared to tumour tissue (Supplementary file, Fig. **S1**)  Supplementary Information
Genes (26): ARHGAP31 ARMC3 ATP13A3 CD8A CLEC4C CLEC4E CPLX3 ECM1 EXOSC9 GPR4 HMGA2 KIF19 KRT80 LST1 NKX2-6 PDIA4 PLA2G2D PLXDC2 RAX SGTB SIGLEC16 STAC3 SULF2 TBX15 TXNDC5 UNC13A

Column: 41598_2023_38681_MOESM1_ESM.pdf-352-Unnamed_2
Caption: statistically significant increase of Myc in normal compared to tumour tissue (Supplementary file, Fig. **S1**)  Supplementary Information
Genes (23): ABHD11 ASGR1 CDCP1 CEP55 CFAP47 CNOT12 GIT2 GNB1 HAVCR1 HLA-DOB KLF3 LILRB1 MAP1LC3A NRBP1 PRKD2 RC3H1 RNASE8 RNASEH1 RTL6 STC2 TUT7 ZFP28 ZNF513

Column: 41598_2023_38681_MOESM1_ESM.pdf-352-Unnamed_3
Caption: statistically significant increase of Myc in normal compared to tumour tissue (Supplementary file, Fig. **S1**)  Supplementary Information
Genes (25): APOC4 B4GALNT1 C3 CDK5R1 CTDNEP1 CYP21A2 DTNA DYNLL1 EIF4G1 IGSF21 IL22RA2 ITGA2 LAMA3 MGAT5B MICB NUP188 ORM2 OTOF PDZD4 QSOX1 REG1A TAL1 TREML1 TXLNA WDR1

Column: 41598_2023_38681_MOESM1_ESM.pdf-352-Unnamed_4
Caption: statistically significant increase of Myc in normal compared to tumour tissue (Supplementary file, Fig. **S1**)  Supplementary Information
Genes (27): ADAP2 ARRB2 BICD1 CPA2 DENND5A DYNC1LI1 ECE1 ELMO1 FBXO46 FMR1 HCK IL10RA IL27RA IL37 ITIH3 KRT5 LDLRAD3 MYL2 NLGN1 NRN1L PABPC4 RAC2 RGS4 SMPDL3B TMEM236 UBP1 ZNF516

Column: 41598_2023_38681_MOESM1_ESM.pdf-352-Unnamed_5
Caption: statistically significant increase of Myc in normal compared to tumour tissue (Supplementary file, Fig. **S1**)  Supplementary Information
Genes (26): ARHGDIB CRACDL CRIP1 CXCL10 EMILIN1 ENTPD2 FFAR3 FNDC1 GHRL GLB1L HGFAC HNRNPA1 KATNA1 KLHL18 LY86 MC1R PDE12 PLXNB3 RBPMS SDC3 SIAH2 TENT4A TTN ZAR1L ZHX2 ZNF800

Column: 41598_2023_38681_MOESM1_ESM.pdf-352-Unnamed_6
Caption: statistically significant increase of Myc in normal compared to tumour tissue (Supplementary file, Fig. **S1**)  Supplementary Information
Genes (26): ADM5 ALAS1 ALOX5AP APPBP2 CD207 CD44 DDA1 DDX60L DEFB103B FRMD8 GBP2 GLI2 HTR7 IL32 KLHL25 MX1 NCF4 NPTX2 NRP1 OTULIN SAMD14 SDK1 SLC15A3 TEP1 TLK2 TNKS2

Column: 41598_2023_38681_MOESM1_ESM.pdf-352-Unnamed_7
Caption: statistically significant increase of Myc in normal compared to tumour tissue (Supplementary file, Fig. **S1**)  Supplementary Information
Genes (26): ARHGAP10 BAHD1 C6orf62 CDH3 CRLF1 EXT1 FAS GARRE1 GMFG IGFBP4 IMPDH1 ITGA7 KIF18B KLF14 LILRA1 MAN2B1 MEGF11 MFGE8 NOP56 NRXN2 PIGR PROCR SEC31A SIPA1L2 SLC24A3 UBAP2L

Column: 41598_2023_38681_MOESM1_ESM.pdf-352-Unnamed_8
Caption: statistically significant increase of Myc in normal compared to tumour tissue (Supplementary file, Fig. **S1**)  Supplementary Information
Genes (24): AIM2 C2CD4B CASKIN2 DAZAP1 DRC7 EMID1 FIBIN KLHDC7B LIPN MALT1 MNDA MOSMO MPZL2 MYO1E NR4A1 PDGFA PLA2G4C PM20D2 RLF SF3A1 TREML4 TUBA8 XPNPEP1 ZC3H3

Column: 41598_2023_38681_MOESM1_ESM.pdf-352-Unnamed_9
Caption: statistically significant increase of Myc in normal compared to tumour tissue (Supplementary file, Fig. **S1**)  Supplementary Information
Genes (27): CAPZA1 CD37 CHAMP1 CKAP4 DEFB109B EFEMP1 FCGR3B GPR37L1 HUS1B KREMEN2 MANF MAP3K11 NHS PARVG PKDCC POLR3C PPP2R2A PTPRG RNASE2 SELL SLAMF9 SLC52A2 STAT5A TECTA TEX19 TOE1 TPM2

Column: 41598_2023_38681_MOESM1_ESM.pdf-353-Unnamed_0
Caption: statistically significant increase of Myc in normal compared to tumour tissue (Supplementary file, Fig. **S1**)  Supplementary Information
Genes (25): ANO9 ARHGEF38 BLK CA9 CD83 CLDN9 CXCR1 HFE HSPA8 IFNGR2 KHDRBS1 KLF9 MYO1F MYO7B NCKAP1L NLRC5 NT5DC3 OS9 PPP1CB RPH3A SIRT1 SP110 SP2 TENT5A ZBTB10

Column: 41598_2023_38681_MOESM1_ESM.pdf-353-Unnamed_1
Caption: statistically significant increase of Myc in normal compared to tumour tissue (Supplementary file, Fig. **S1**)  Supplementary Information
Genes (27): C1QA CCDC88A CCR8 CKS2 CYBA DACT1 FGD2 MYO1G NDC80 NUCLEOLIN PCDH17 PDE4B PGBD1 PLEKHN1 POLR2D PPP1R10 RASGRP4 REL SEMA4C SERTAD3 SLC1A5 SLC39A14 TAP2 TCEAL5 TNFRSF13C TRIM67 UCN

Column: 41598_2023_38681_MOESM1_ESM.pdf-353-Unnamed_2
Caption: statistically significant increase of Myc in normal compared to tumour tissue (Supplementary file, Fig. **S1**)  Supplementary Information
Genes (27): ARL5B B4GALT4 COL18A1 CYTH2 EFNA2 ELOVL2 FST IGFLR1 KPNB1 NCR3LG1 NFKBID PGLYRP1 PRDM4 PRSS23 PTAFR RBM12 ROR2 SCUBE1 SH3RF3 STMN3 TEAD4 TLR9 TNFRSF21 TP53INP2 USP42 WNT9A ZNFX1

Column: 41598_2023_38681_MOESM1_ESM.pdf-353-Unnamed_3
Caption: statistically significant increase of Myc in normal compared to tumour tissue (Supplementary file, Fig. **S1**)  Supplementary Information
Genes (26): ADAM8 CDC5L CDK12 CPSF7 CRELD2 DMRT1 FKBP11 FSCN1 GNB2 IQGAP3 KDSR MAGED4B NCOA5 OR2B11 RUMY2 RUNX1 S1PR5 SIGLEC9 SLC27A3 SP8 TMEM86B TRPM8 URGCP ZACN ZDHHC22 ZNF622

Column: 41598_2023_38681_MOESM1_ESM.pdf-353-Unnamed_4
Caption: statistically significant increase of Myc in normal compared to tumour tissue (Supplementary file, Fig. **S1**)  Supplementary Information
Genes (26): ADAMTS8 ADM CAPN11 CD300LF CEACAM4 CHI3L2 CTPS1 CTSG CYP24A1 ETV3L HEMGN ITGB1 KIFAP3 LAMC2 NKX6-1 NLRP12 PTCRA RAP1B RASA4 RNF145 SLC35F6 SLC35H1 SLC3A2 TES TMEM252 TSHZ3

Column: 41598_2023_38681_MOESM1_ESM.pdf-353-Unnamed_5
Caption: statistically significant increase of Myc in normal compared to tumour tissue (Supplementary file, Fig. **S1**)  Supplementary Information
Genes (23): CALHM6 CNIH2 CSNK1A1 DGKD EFEMP2 EGR4 FABP2 FBXO45 FCRLA GNG4 GPSM3 MFRP MISP MYD88 OTUD5 PLEKHA1 SERPINB1 STIP1 TDG TMEM39A TNIK TOX4 VWA1

Column: 41598_2023_38681_MOESM1_ESM.pdf-353-Unnamed_6
Caption: statistically significant increase of Myc in normal compared to tumour tissue (Supplementary file, Fig. **S1**)  Supplementary Information
Genes (25): ADAM20 ALPK3 C1QL2 CAVIN2 CTSD CXCL2 EPSTI1 FHL1 FOXI3 FOXO3 HCST HLA-DMA IGFBPL1 MFSD2B MTNR1A NAV2 NLGN2 PDE4D PHF20L1 S100P SCEL SIDT1 XBP1 ZBTB8A ZNF263

Column: 41598_2023_38681_MOESM1_ESM.pdf-353-Unnamed_7
Caption: statistically significant increase of Myc in normal compared to tumour tissue (Supplementary file, Fig. **S1**)  Supplementary Information
Genes (27): ADD2 ADGRE3 AHR BIRC7 CHST3 CLEC5A DPEP2 EDEM1 FFAR2 GFAP HSF5 KCNMB1 LMBR1L NLRP3 OSGIN1 PARVB PRPF38B RAB8A SLC6A20 SLCO2A1 SMIM43 SOX4 SPAG6 TGIF1 TMEM151A TREML2 ZBTB16

Column: 41598_2023_38681_MOESM1_ESM.pdf-353-Unnamed_8
Caption: statistically significant increase of Myc in normal compared to tumour tissue (Supplementary file, Fig. **S1**)  Supplementary Information
Genes (27): AFAP1 ARX BATF C22orf31 CCL8 CDH6 F3 FCGR1A FCN1 FKBP10 FRA10AC1 GOLGA7B MOB3C NIBAN3 NUDT11 RPN2 SELPLG SLC34A2 SMARCD1 SOCS6 SPOCD1 STAT1 TULP3 TYROBP UNC13D UTP14A YARS1

Column: 41598_2023_38681_MOESM1_ESM.pdf-353-Unnamed_9
Caption: statistically significant increase of Myc in normal compared to tumour tissue (Supplementary file, Fig. **S1**)  Supplementary Information
Genes (26): ADAM17 BCL9 C1QTNF6 CD276 CTLA4 DNAI3 ENTREP1 FHAD1 FYTTD1 GJB2 GNAI2 HERPUD2 HLA-DPB1 IFITM1 INHBE IRF9 LACC1 MB21D2 PABPN1 RHBDF1 SPIB STK35 SWAP70 TPM3 UBE2R2 ZNF365

Column: 41598_2023_38681_MOESM1_ESM.pdf-354-Unnamed_0
Caption: statistically significant increase of Myc in normal compared to tumour tissue (Supplementary file, Fig. **S1**)  Supplementary Information
Genes (27): ABCB4 ARL13B ASB11 BIRC3 CD63 CHSY3 CXCL5 FBXO28 FCER1G FNDC3A GEM HGSNAT HPSE IER3 KITLG LTF LUZP1 MMP14 MMP2 OSBPL10 PHLDA2 RAPGEF5 S100A8 SSC5D TRIM26 YY1AP1 ZFP36L2

Column: 41598_2023_38681_MOESM1_ESM.pdf-354-Unnamed_1
Caption: statistically significant increase of Myc in normal compared to tumour tissue (Supplementary file, Fig. **S1**)  Supplementary Information
Genes (27): ANKRD53 BZW1 C11orf21 CCL20 DOCK2 ELL GGT5 IFITM2 IL6R INAVA KLF5 KRT17 LYVE1 OGA RAB31 ROR1 RPS6KL1 SIGLEC5 SNAPC2 SNIP1 SPRY2 TIGAR TMEM121B UNC5CL VPREB3 WFDC2 WTAP

Column: 41598_2023_38681_MOESM1_ESM.pdf-354-Unnamed_2
Caption: statistically significant increase of Myc in normal compared to tumour tissue (Supplementary file, Fig. **S1**)  Supplementary Information
Genes (22): ARPC5 BRPF1 CACUL1 CDR2L CNN3 COL6A1 CSPG5 DENND3 DNAJA1 DYRK2 GPR153 ICOSLG KCTD11 KPNA4 KRT75 MAGED4 OTUD4 PER2 SLC18A2 SPART SUN2 VANGL2

Column: 41598_2023_38681_MOESM1_ESM.pdf-354-Unnamed_3
Caption: statistically significant increase of Myc in normal compared to tumour tissue (Supplementary file, Fig. **S1**)  Supplementary Information
Genes (24): CDK2AP2 CLIC1 CYB5R3 DCUN1D5 DUS3L E2F6 EIF1 ENTPD7 HDC HIVEP1 HLA-E HYOU1 IPCEF1 MAPK7 MICAL1 MS4A7 NCF2 PHLPP2 PIK3R5 RAB32 RASA3 TAGLN2 TBCCD1 ZFAND5

Column: 41598_2023_38681_MOESM1_ESM.pdf-354-Unnamed_4
Caption: statistically significant increase of Myc in normal compared to tumour tissue (Supplementary file, Fig. **S1**)  Supplementary Information
Genes (27): AMOTL1 ATP2A2 CCL23 CPA5 DIAPH1 DONSON FAM107A GNA15 HAS2 IL7R INTS6 ITGAM MAFK MDM2 NIPAL4 PAPPA PIP4K2A PLEKHG1 PPP2R1A PTPN9 RIPK1 ROPN1L RSPH4A SERPING1 SUSD6 SYTL3 ZFP57

Column: 41598_2023_38681_MOESM1_ESM.pdf-354-Unnamed_5
Caption: statistically significant increase of Myc in normal compared to tumour tissue (Supplementary file, Fig. **S1**)  Supplementary Information
Genes (27): APAF1 BMP2K C6orf118 COL4A2 EPN2 FHIP1B GATAD2A HLA-DQB1 KALRN KCNK7 LIMD2 LRP10 LRRFIP2 MAPK6 MT1X MTCL1 MUC12 NCEH1 NINJ2 PDCD1 PLCH1 SAR1A SERPINA3 SH2D5 TRIM39 VASN YES1

Column: 41598_2023_38681_MOESM1_ESM.pdf-354-Unnamed_6
Caption: statistically significant increase of Myc in normal compared to tumour tissue (Supplementary file, Fig. **S1**)  Supplementary Information
Genes (26): ADAMDEC1 ANKRD30BL C1QB CARMIL2 CSF2RA CST3 DNAJC5B GPA33 GTF2E2 HKDC1 HNRNPD LIPG MCM6 NOP16 OSBPL11 PADI4 PRPF4 RFX2 RNF31 RNF4 SH3TC1 SHISA2 SV2C TCP11L1 YTHDF1 YTHDF2

Column: 41598_2023_38681_MOESM1_ESM.pdf-354-Unnamed_7
Caption: statistically significant increase of Myc in normal compared to tumour tissue (Supplementary file, Fig. **S1**)  Supplementary Information
Genes (26): ANKRD50 CCNL1 CIMAP1B DEFA1B DMRT3 DNALI1 HRH2 IL31RA IWS1 KCMF1 KCTD20 KRT33B MTCL3 MYH9 NFAM1 PARP8 PDP1 PPAN PSMD12 RPF2 SEC23IP SLC16A3 SLCO5A1 TENT4B TMEM158 ZNF653

Column: 41598_2023_38681_MOESM1_ESM.pdf-354-Unnamed_8
Caption: statistically significant increase of Myc in normal compared to tumour tissue (Supplementary file, Fig. **S1**)  Supplementary Information
Genes (26): ADNP2 ALOX15B C4orf51 CEMIP CHD4 CMTM2 EVA1C FCGR2A INMT JADE1 KCNJ14 KRT86 LTC4S MYO5A PUM3 REPS1 S100A9 SF1 SH2B2 SLC10A3 TBXAS1 TNFRSF11A TSPYL2 UAP1 VAX1 ZFYVE27

Column: 41598_2023_38681_MOESM1_ESM.pdf-354-Unnamed_9
Caption: statistically significant increase of Myc in normal compared to tumour tissue (Supplementary file, Fig. **S1**)  Supplementary Information
Genes (27): ACKR1 ACTC1 ATXN7 BMP15 CCDC50 CSNK1E E2F3 EPPK1 G6PD GPC1 HS3ST1 LAMA2 LILRA4 NCF1 ORM1 PHC2 PLA2G7 RCE1 RPE65 SAPCD2 TLR4 TMEM39B TMSB10 UBE2D1 VASP YPEL4 ZMYND15

Column: 41598_2023_38681_MOESM1_ESM.pdf-355-Unnamed_0
Caption: statistically significant increase of Myc in normal compared to tumour tissue (Supplementary file, Fig. **S1**)  Supplementary Information
Genes (27): AQP9 ASPHD1 B4GALT1 CPM DDAH2 DDHD1 EMP3 FAM219A GATA6 IL4I1 INPP1 IPPK IRF2BP2 ITGB6 MT1E MYBL2 PLEKHA4 PSTPIP2 RAB43 RASL10A S100A3 SH3GL1 SMNDC1 UBAP1 USP36 WAS ZDHHC1

Column: 41598_2023_38681_MOESM1_ESM.pdf-355-Unnamed_1
Caption: statistically significant increase of Myc in normal compared to tumour tissue (Supplementary file, Fig. **S1**)  Supplementary Information
Genes (26): A4GALT ADPRS AHNAK2 ATG9B BCL2A1 CLEC4D DUSP5 EPOP ETV5 FCAR GADD45B HS3ST2 IL18RAP IRAK3 ITPRIP MADCAM1 MAP3K6 MID1 PANX1 PPP3R1 PRXL2C RAB35 RAI14 RCAN1 STK40 WDR43

Column: 41598_2023_38681_MOESM1_ESM.pdf-355-Unnamed_2
Caption: statistically significant increase of Myc in normal compared to tumour tissue (Supplementary file, Fig. **S1**)  Supplementary Information
Genes (27): BAG3 C1QTNF1 C1orf162 CCNJ CDC42SE1 COL23A1 ERRFI1 FOXO1 GPR84 GTPBP4 HSPA5 MEPCE MFHAS1 MSI1 MTF1 NBL1 NCMAP OPN5 PDIA3 PPP2R1B PTRH2 RMC1 SLC7A2 SPON2 SULT4A1 TAF5L ZNF165

Column: 41598_2023_38681_MOESM1_ESM.pdf-355-Unnamed_3
Caption: statistically significant increase of Myc in normal compared to tumour tissue (Supplementary file, Fig. **S1**)  Supplementary Information
Genes (23): ADGRE2 ANGPTL4 AREG CEACAM3 CLEC17A ESYT1 FJX1 KIAA0930 LILRB4 MEFV NKIRAS2 NUP58 PIGT PPARD PSEN1 RBBP8 RBM38 RGS3 RIPK2 RND3 SLC25A45 TMEM51 U2AF1

Column: 41598_2023_38681_MOESM1_ESM.pdf-355-Unnamed_4
Caption: statistically significant increase of Myc in normal compared to tumour tissue (Supplementary file, Fig. **S1**)  Supplementary Information
Genes (27): ADAMTSL4 AKIRIN2 CBFB CD248 CD2BP2 CHIC2 CSF1 ELF3 GADD45A GPR37 LONRF3 NECTIN2 OSMR PAK3 PDE3B PEAK3 PICALM POLR1G RNF138 S100A12 SCX SULT1C4 TGFB1I1 TLR2 TRIM9 TUFT1 UBTD2

Column: 41598_2023_38681_MOESM1_ESM.pdf-355-Unnamed_5
Caption: statistically significant increase of Myc in normal compared to tumour tissue (Supplementary file, Fig. **S1**)  Supplementary Information
Genes (27): ATF5 C19orf38 CCDC184 CHORDC1 CMTM7 CST7 CTXN1 CXCL16 EAF1 FAM110C FOSB GAR1 HMGA1 IL18BP KDM5B KLHL6 MAP4K4 MSC OSGIN2 REXO1 SCAF4 SH3BGRL3 SIGLEC10 SMURF1 TOX2 UBC ZCCHC2

Column: 41598_2023_38681_MOESM1_ESM.pdf-355-Unnamed_6
Caption: statistically significant increase of Myc in normal compared to tumour tissue (Supplementary file, Fig. **S1**)  Supplementary Information
Genes (27): APOLD1 ATF4 BRD4 CFL1 COL8A1 CYTH1 DAPK3 GPR132 HSP90B1 HSPB8 HSPH1 IRAK2 KRAS MAT2A MOB3A NAF1 NGFR PITPNC1 RASD2 RRP12 SLAIN2 SLC17A9 STXBP1 TBC1D22B ULBP2 URB2 WAPL

Column: 41598_2023_38681_MOESM1_ESM.pdf-355-Unnamed_7
Caption: statistically significant increase of Myc in normal compared to tumour tissue (Supplementary file, Fig. **S1**)  Supplementary Information
Genes (27): ANKRD13C BTN2A2 C1orf198 FMNL1 FUT7 HLA-B IFNGR1 IL33R ITGB8 LAPTM5 LRRC8A LTB4R NAMPT NFATC1 NUMBL ODF2 PLD3 PNRC1 RBM7 SH3RF1 STING1 TEDC1 TEX10 TP53 TRAF1 WARS1 WDR82

Column: 41598_2023_38681_MOESM1_ESM.pdf-355-Unnamed_8
Caption: statistically significant increase of Myc in normal compared to tumour tissue (Supplementary file, Fig. **S1**)  Supplementary Information
Genes (26): ARG1 BACH2 CAMK2N2 CENPN CRK CTTNBP2NL HNRNPAB IFFO2 IL18R1 LRG1 LSP1 MAPRE1 MYBPC2 NID1 PCDHA4 RAB20 RPIA SENP2 SLC10A6 TCF7 TIPE3 TUBB2A TUBB6 VSTM2A WWTR1 ZC3H12A

Column: 41598_2023_38681_MOESM1_ESM.pdf-355-Unnamed_9
Caption: statistically significant increase of Myc in normal compared to tumour tissue (Supplementary file, Fig. **S1**)  Supplementary Information
Genes (26): ACTR3 ACVR1 ADAM9 BCL9L CD300LB CD7 CFP CTSZ CXorf49B EBI3 FBRS MAP1LC3C MCUB MLKL NRAS PEA15 RIN1 TIPARP TNFSF9 TPO TUBB3 TVP23A TYMP VCL ZBTB43 ZNF672

Column: 41598_2023_38681_MOESM1_ESM.pdf-356-Unnamed_0
Caption: statistically significant increase of Myc in normal compared to tumour tissue (Supplementary file, Fig. **S1**)  Supplementary Information
Genes (27): ADGRG3 BACH1 BAZ1A BHLHE40 CNR1 DEGS1 FGFR1 FPR1 NCOA7 NMU OASL PAF1 PURB RBBP6 RHPN2 RNF103 RUMY1 S100A2 SACS SEH1L SLC16A6 SLC25A25 SPRY1 STEAP4 SYNCRIP TAC4 VGF

Column: 41598_2023_38681_MOESM1_ESM.pdf-356-Unnamed_1
Caption: statistically significant increase of Myc in normal compared to tumour tissue (Supplementary file, Fig. **S1**)  Supplementary Information
Genes (25): ANP32B APOBEC3B ARL8A CCL22 CEBPD CITED4 FCMR GNA13 IFITM3 MNT OSCAR PGM2 PPP1R15A RBM24 RELA RRS1 RUBCN SFPQ SMOX SMTN TGFB3 TNFAIP1 TNFRSF18 TUBA1C UBALD1

Column: 41598_2023_38681_MOESM1_ESM.pdf-356-Unnamed_2
Caption: statistically significant increase of Myc in normal compared to tumour tissue (Supplementary file, Fig. **S1**)  Supplementary Information
Genes (26): ATP2B1 CHRNA10 CLDN23 CSF3R CSRNP2 GAB2 GFPT2 IL1B KRT16 MEST NFKB1 PDLIM7 PIM1 RHOG SENP5 SERPINH1 SPRED1 SRPRA TAP1 TLE1 TNFRSF10A TNFRSF10D TOB2 TRIM36 TRIM47 UTP3

Column: 41598_2023_38681_MOESM1_ESM.pdf-356-Unnamed_3
Caption: statistically significant increase of Myc in normal compared to tumour tissue (Supplementary file, Fig. **S1**)  Supplementary Information
Genes (25): ACBD3 ACHE BCL10 CEBPG CXCL1 DUSP16 FERMT2 FOXP4 HAUS2 HOATZ HSPA6 MAP2K3 MAP7D1 MAP7D3 MED26 MET PAQR4 PAQR9 PCBP1 SAMD4B SERTAD1 TLNRD1 TRAF4 TUBA1A UBE2H

Column: 41598_2023_38681_MOESM1_ESM.pdf-356-Unnamed_4
Caption: statistically significant increase of Myc in normal compared to tumour tissue (Supplementary file, Fig. **S1**)  Supplementary Information
Genes (27): AFF4 AMMECR1L ATP6V0A2 CHRNE COMP DDX27 EFHD2 HP IL24 ISG20L2 ITGAX KRTAP5-1 MMP9 MT1M NOLC1 PGM2L1 PLB1 PNN PRDM1 PSME4 SAP30BP SEMA6A SFN SIK2 SLC32A1 SMARCA5 VPS37C

Column: 41598_2023_38681_MOESM1_ESM.pdf-356-Unnamed_5
Caption: statistically significant increase of Myc in normal compared to tumour tissue (Supplementary file, Fig. **S1**)  Supplementary Information
Genes (27): AEN C5AR1 CAMSAP1 CDKN1A CYP19A1 DDX17 DNAJB1 ELK1 F2RL3 GAREM1 ISG20 MAFG NUDT10 PVR RND1 SECTM1 SMAP2 SNX9 SOWAHC THEMIS2 TNFAIP6 TRIB1 UGDH ZDHHC5 ZFP36 ZNF189 ZNF787

Column: 41598_2023_38681_MOESM1_ESM.pdf-356-Unnamed_6
Caption: statistically significant increase of Myc in normal compared to tumour tissue (Supplementary file, Fig. **S1**)  Supplementary Information
Genes (25): B4GALT5 C5orf58 CABLES1 CFAP210 CLEC1A CRISPLD2 FADS3 FAF2 GNL1 HCLS1 LSR LTA NACAD NIFK OSM POLR3D RELL1 ROBO4 S100A16 SACK1G SAMD4A SF3B4 TGFBR1 TRIM38 ZSWIM6

Column: 41598_2023_38681_MOESM1_ESM.pdf-356-Unnamed_7
Caption: statistically significant increase of Myc in normal compared to tumour tissue (Supplementary file, Fig. **S1**)  Supplementary Information
Genes (27): ADAMTS9 AGO2 BCAR1 CD81 CFAP184 DCLK1 DCUN1D3 DYRK3 EGFLAM ENDOD1 FKBP5 GNAI3 IDI2 KIR2DL4 KRT18 MMP25 MTA2 NAA15 NFE2L2 SPRY4 STRN3 SYN1 TIMP1 UBE2I UPP1 YWHAH ZNF367

Column: 41598_2023_38681_MOESM1_ESM.pdf-356-Unnamed_8
Caption: statistically significant increase of Myc in normal compared to tumour tissue (Supplementary file, Fig. **S1**)  Supplementary Information
Genes (25): ARFGAP3 BMP2 CBARP CCDC9 CHD1 CPA4 CSGALNACT2 DTX3L FZD5 HIVEP2 INAFM1 JOSD1 JUND KLF7 MEX3D NABP1 NEXN NUFIP2 PHF13 PLAGL2 PPP1R15B SEL1L3 SYNC VPS37B YWHAZ

Column: 41598_2023_38681_MOESM1_ESM.pdf-356-Unnamed_9
Caption: statistically significant increase of Myc in normal compared to tumour tissue (Supplementary file, Fig. **S1**)  Supplementary Information
Genes (27): CMTM3 CSRP1 CWC22 DCP1A DOT1L FAM110D FAM131A GPR183 GRK6 HELZ2 HSP90AB1 LATS2 LZTS1 MED17 MTHFD2 NFKBIZ PER1 PIM3 R3HDM4 SEC24D SLC2A14 SPRED2 SRSF12 STAT3 TEKT1 TNFRSF6B XPO6

Column: 41598_2023_38681_MOESM1_ESM.pdf-357-Unnamed_0
Caption: statistically significant increase of Myc in normal compared to tumour tissue (Supplementary file, Fig. **S1**)  Supplementary Information
Genes (13): C1S CCL13 COL16A1 DLGAP4 KPNA2 MCAM MMP10 MPEG1 NFATC2 RAP2B TMEM233 TNIP3 ZPR1

Column: 41598_2023_38681_MOESM1_ESM.pdf-357-Unnamed_1
Caption: statistically significant increase of Myc in normal compared to tumour tissue (Supplementary file, Fig. **S1**)  Supplementary Information
Genes (27): ADAMTS7 AEBP1 ARHGDIA C17orf107 CEBPB CEMIP2 CIMAP1C CXCL3 GNL2 KCTD10 KDM6B KLF16 LURAP1L MAFF MARCO MIDN NKX3-1 NLRP7 PAG1 PTP4A1 RFTN1 SBNO2 SPATA2L SQSTM1 SRF STAT4 ZNF267

Column: 41598_2023_38681_MOESM1_ESM.pdf-357-Unnamed_2
Caption: statistically significant increase of Myc in normal compared to tumour tissue (Supplementary file, Fig. **S1**)  Supplementary Information
Genes (27): ARHGAP17 CAVIN1 COL1A1 ELF4 FSTL1 FSTL3 GJA1 GUCY1A2 GZMK INHBB ITPKC KCNA6 LDLR NPPB NRG3 RAPH1 RARA RELB RNF19B SEC24A SLC9B2 SPHK1 TIMP3 TNFRSF12A TRPA1 TTYH3 YBX3

Column: 41598_2023_38681_MOESM1_ESM.pdf-357-Unnamed_3
Caption: statistically significant increase of Myc in normal compared to tumour tissue (Supplementary file, Fig. **S1**)  Supplementary Information
Genes (27): ACTA2 ARF4 BYSL C11orf24 CALD1 CCNK CCR1 CD209 CD53 CNN2 CORO1C DUSP14 DUSP8 ERF EZR IL11 LYPD5 MAK PMEPA1 RHOB RTP5 SHC1 TLR6 TNFRSF10B UGCG ZNF474 ZYX

Column: 41598_2023_38681_MOESM1_ESM.pdf-357-Unnamed_4
Caption: statistically significant increase of Myc in normal compared to tumour tissue (Supplementary file, Fig. **S1**)  Supplementary Information
Genes (25): AGFG1 ARID5B BMAL2 CCDC120 CCL21 CCN4 CGAS CNKSR3 CSRNP1 CX3CL1 FAM53C IGDCC4 MACC1 MAP1S MAP3K14 MAPK1IP1L MYL9 PLAC8 RHOU SLAMF6 TASL TFE3 TNFAIP3 TP53BP2 VSIG1

Column: 41598_2023_38681_MOESM1_ESM.pdf-357-Unnamed_5
Caption: statistically significant increase of Myc in normal compared to tumour tissue (Supplementary file, Fig. **S1**)  Supplementary Information
Genes (27): CD4 CDR2 CDV3 CLCF1 DNAJB5 DNAJC2 EDAR FBLN5 FPR3 KCTD5 LRRC71 MAMLD1 MTMR9 NUP107 PCDHGA4 PDLIM1 PRNP PXDC1 RELT RYBP SF3A2 SLC2A3 SOX9 SPARC TAC1 TFPI TMEM217

Column: 41598_2023_38681_MOESM1_ESM.pdf-357-Unnamed_6
Caption: statistically significant increase of Myc in normal compared to tumour tissue (Supplementary file, Fig. **S1**)  Supplementary Information
Genes (26): ACVRL1 ADA ART4 C2CD4A CBLB CD1A CDC42EP1 COL5A1 EIF2AK3 FOLR2 FOSL1 ITGA1 JAM3 LMNA LRRC8E MEX3C PIWIL4 RBMS1 SERPINE2 SNAI1 SPSB1 TAMALIN TICAM1 TNFRSF1A WDR44 YWHAG

Column: 41598_2023_38681_MOESM1_ESM.pdf-357-Unnamed_7
Caption: statistically significant increase of Myc in normal compared to tumour tissue (Supplementary file, Fig. **S1**)  Supplementary Information
Genes (25): ADAMTS4 AGT APOBEC3A BCL3 CLDN1 DDX5 ELAPOR1 FBXL12 GRAMD1A HNRNPA0 MEF2D MICAL2 MMP19 MRC1 NFIL3 NFKB2 PLAUR PLEK PMP22 PTPN1 SGMS2 SLAMF1 STOM ZC3H12C ZSWIM4

Column: 41598_2023_38681_MOESM1_ESM.pdf-357-Unnamed_8
Caption: statistically significant increase of Myc in normal compared to tumour tissue (Supplementary file, Fig. **S1**)  Supplementary Information
Genes (26): ADAMTS1 BAG5 CHSY1 CNN1 DDX21 FBLIM1 FHL3 KLF6 KRT8 LONRF1 LRRC59 MCL1 MICAL2 NFKBIE PLK3 PTPN22 PTX3 PXDN SERPINE1 SIGLEC1 SKIL SOCS3 TEAD3 TRABD2A VCAN ZBP1

Column: 41598_2023_38681_MOESM1_ESM.pdf-357-Unnamed_9
Caption: statistically significant increase of Myc in normal compared to tumour tissue (Supplementary file, Fig. **S1**)  Supplementary Information
Genes (26): ADAMTS2 AZIN1 CCN2 CFB COL5A2 CRACR2A CSF3 EPB41L2 ETS1 ETS2 GGNBP2 GPR3 HAPSTR1 IL1R1 ITK JAML KBTBD2 MSN MT2A NAB2 RASSF1 RRAD S1PR4 SCG2 TMEM200A TSC22D2

Column: 41598_2023_38681_MOESM1_ESM.pdf-357-Unnamed_10
Caption: statistically significant increase of Myc in normal compared to tumour tissue (Supplementary file, Fig. **S1**)  Supplementary Information
Genes (11): ARID5A BATF3 CREB5 DNAJB11 JMJD6 LIF MT1A MXD1 NOCT SDC4 SERPINB8

Column: 41598_2023_38681_MOESM1_ESM.pdf-358-Unnamed_0
Caption: statistically significant increase of Myc in normal compared to tumour tissue (Supplementary file, Fig. **S1**)  Supplementary Information
Genes (10): BTG2 COL10A1 COL7A1 FAM20A FRMD4B KIF18A NLGN4X NUGGC RASSF2 TRA2B

Column: 41598_2023_38681_MOESM1_ESM.pdf-358-SLA2
Caption: statistically significant increase of Myc in normal compared to tumour tissue (Supplementary file, Fig. **S1**)  Supplementary Information
Genes (26): ANXA1 ATRX C1orf94 CCIN CD86 CTNNAL1 FASLG FLNA GLIPR1 HEYL HIVEP3 IARS1 IL10 INHBA MARCKSL1 MYADM NFKBIA PAX6 PDGFB RAET1L RP1 RPL41 SELE SH2B3 STAB1 SYCE1L

Column: 41598_2023_38681_MOESM1_ESM.pdf-358-CDK2
Caption: statistically significant increase of Myc in normal compared to tumour tissue (Supplementary file, Fig. **S1**)  Supplementary Information
Genes (23): ANKRD1 ARHGAP22 CLEC14A EMC2 FLNC FOSL2 FPR2 HAPLN3 HBEGF HLA-DOA HLA-DRA HPD IRF1 KLF10 MFSD2A NOS3 OXTR PPRC1 RPGR RPS12 RUBCNL SLC25A32 TP63

Column: 41598_2023_38681_MOESM1_ESM.pdf-358-CD28
Caption: statistically significant increase of Myc in normal compared to tumour tissue (Supplementary file, Fig. **S1**)  Supplementary Information
Genes (25): ACTG1 AKAP12 AXL CALU CCN1 COL6A2 DLC1 DMP1 HLA-DQA1 IFI16 ITCH LCP2 LMO4 MIDEAS PIM2 PLCE1 PLEKHO1 PTPN12 RPS16 SGK1 SIGLEC14 SOX30 SPTSSB STX11 ZNF662

Column: 41598_2023_38681_MOESM1_ESM.pdf-358-FAM65B
Caption: statistically significant increase of Myc in normal compared to tumour tissue (Supplementary file, Fig. **S1**)  Supplementary Information
Genes (26): ACTN1 ARCN1 ATF3 CTSK EEF1A1 FILIP1L HK3 ICAM1 ITGA5 KLF4 L3HYPDH LILRA5 LILRB2 LILRB5 MRTO4 NDEL1 PAX9 PRAG1 RNF19A SLIT3 SP140 STK17B TMPO TRAM1 TSPO2 VGLL3

Column: 41598_2023_38681_MOESM1_ESM.pdf-358-GPCPD1
Caption: statistically significant increase of Myc in normal compared to tumour tissue (Supplementary file, Fig. **S1**)  Supplementary Information
Genes (25): ACTB ALYREF ARHGAP30 CD163 CD70 CXCL8 CYP8B1 EEIG2 FAM124B FKBP14 GBP1 GPR171 GPR19 HAS1 INSL4 LILRA6 MALL MX2 PALM2AKAP2 RBMXL1 TAGLN TCF12 TJP1 TSEN15 ZNF660

Column: 41598_2023_38681_MOESM1_ESM.pdf-358-CD68
Caption: statistically significant increase of Myc in normal compared to tumour tissue (Supplementary file, Fig. **S1**)  Supplementary Information
Genes (24): ADAM12 AOAH B3GNT5 CARD9 CCL7 CCR7 COL4A1 ELOVL5 FYB1 HRH1 HTR2A NUP98 OAS3 PCDHGA12 PDLIM4 PLCB1 PLEKHG2 SDS SERPINB9 SPATA31C1 THBS1 TUBGCP4 VCAM1 ZNF521

Column: 41598_2023_38681_MOESM1_ESM.pdf-358-TNFRSF9
Caption: statistically significant increase of Myc in normal compared to tumour tissue (Supplementary file, Fig. **S1**)  Supplementary Information
Genes (26): ARHGAP15 ARSF BTBD19 CD300E CDK17 DDX18 DRD1 EREG FBXO39 FGR FOXP3 HECA IL4R PALM2AKAP2 PLCXD3 PLEKHO2 PPP1R18 PTHLH RPS27A SH2D2A ST6GALNAC3 ST8SIA6 THBD TNFSF8 TRAPPC11 TRH

Column: 41598_2023_38681_MOESM1_ESM.pdf-358-LMNB1
Caption: statistically significant increase of Myc in normal compared to tumour tissue (Supplementary file, Fig. **S1**)  Supplementary Information
Genes (25): ADAM19 BTLA CD38 CNOT7 ECSCR EGR3 EMILIN2 GPR22 IGFL1 IL2RA IRF8 LBR LMCD1 NNMT OPTC PALLD PCDHA11 PLTP RAB33A SEC23A SEMA7A SERPINB2 SNTB2 TBCEL XIRP1

Column: 41598_2023_38681_MOESM1_ESM.pdf-358-DUSP4
Caption: statistically significant increase of Myc in normal compared to tumour tissue (Supplementary file, Fig. **S1**)  Supplementary Information
Genes (25): ABL2 ACTN4 ARF6 BUD13 CCN5 CD5 CILP2 CLDN6 COL22A1 CXCL13 CXCR5 DDX3X IRF2BPL IRF4 KHDC1 LCP1 PAEP PTPRE RPRML S1PR2 SACK1D SOX7 TFF2 THBS2 TNFAIP2

Column: 41598_2023_38681_MOESM1_ESM.pdf-358-FERMT3
Caption: statistically significant increase of Myc in normal compared to tumour tissue (Supplementary file, Fig. **S1**)  Supplementary Information
Genes (14): ARL4C B3GNT7 CD93 CHST11 EIF2S1 FUT4 GLIPR2 ICOS IL6 MAL2 MS4A4A TREM1 TRPV2 WEE1

Column: 41598_2023_38681_MOESM1_ESM.pdf-359-DIO2
Caption: statistically significant increase of Myc in normal compared to tumour tissue (Supplementary file, Fig. **S1**)  Supplementary Information
Genes (25): AIF1 ARHGAP9 ATP10A ATP6V1C1 CASD1 CDK14 CEP135 CRYM FBXL7 GNE MEF2A MEF2C MS4A10 OLFML3 PEAK1 PHOSPHO2 PLA2G5 PPP2R2B RNF125 SCCPDH STAG1 TCEAL9 TM2D2 UNC45B UTRN

Column: 41598_2023_38681_MOESM1_ESM.pdf-359-FNBP4
Caption: statistically significant increase of Myc in normal compared to tumour tissue (Supplementary file, Fig. **S1**)  Supplementary Information
Genes (26): ACKR3 CAV1 CCR2 CD14 CEACAM21 CFAP47 CHST13 CLDN11 DDX60 DENND11 ELOVL3 GASK1B GPRASP2 HOXC11 KIR3DL2 KLHDC8A PLA2G2A RASGEF1B RNF17 RPL22 SNAPC5 SYT12 TMEM106A TMF1 UBE2V2 VASH1

Column: 41598_2023_38681_MOESM1_ESM.pdf-359-LY9
Caption: statistically significant increase of Myc in normal compared to tumour tissue (Supplementary file, Fig. **S1**)  Supplementary Information
Genes (24): APCDD1L C1orf216 CD109 EHD2 ENPP2 FMOD GIMAP4 GPN3 HMOX1 HOXC4 JCHAIN KIRREL1 LAMA4 LOXL2 MYCT1 NIBAN1 OR52W1 OR6F1 POU2AF1 SLC4A1 SMARCA1 TCEAL1 TEX11 TRIM34

Column: 41598_2023_38681_MOESM1_ESM.pdf-359-PCDHB13
Caption: statistically significant increase of Myc in normal compared to tumour tissue (Supplementary file, Fig. **S1**)  Supplementary Information
Genes (25): ASAP1 CACNA2D4 CD2 CLXN DSE HROB HVCN1 IL17B KMT2E LRRC15 MED13L MELTF MTAP NUBPL OGN PRKAR2B PTCHD3 RECK SGCE SGMS1 SRGN TESK2 TRDMT1 TRIP13 TRPV3
